Paper: PMC6331584
Gene lists read by software from the paper's tables and supplementary files (Rummagene). Names were converted to human gene symbols, whatever the organism studied; row order is not kept.

Column: Table_2.DOCX-0-Gene_symbol
Caption: The expression levels of **2**  Click here for additional data file
Genes (101): ADAMTS18 WDFY3 TBCD TRIP12 KMT2D FBH1 IFT88 DOCK3 LAMB4 PCSK5 MED12L ATM DNAJC18 PBRM1 KIF15 FBXO38 PRPF8 EEA1 PLS3 MATCAP1 PRPF40B BTAF1 FLNC ARFGEF1 SRCAP HELLS EXOC3L1 SMARCA2 TATDN2 ANK3 ACVR2A KDM6B BLTP1 FN1 NUP188 DMXL2 LARS1 MORC1 ARID1A COL7A1 RAD54L PARP10 MON2 ESRP1 MDN1 SCAF4 FANCA GPR107 EP400 UBR5 SRGAP1 LRP1 KMT2E DNAH10 TM9SF2 POLQ TRRAP GEMIN5 IQGAP1 NPC1 YTHDC1 PDE8A ORC4 ATXN2L DMD TTK MTHFD1 BMPR2 PCYT1A MCPH1 HERC1 PIK3CA RIOX2 NF1 MAN2B2 ITGA7 SHPRH NCAPD3 CCDC18 STAB1 NUBP1 ZMYM4 SLC3A1 ULK4 RAB3GAP1 LRRC41 BDP1 VPS13A RERE FOCAD ZNF462 CAD SPEN BAZ2B SDK2 SPIDR ACACA AVEN DNAH2 TLN2 FXR1

Column: Table_2.DOCX-0-SLK
Caption: The expression levels of **2**  Click here for additional data file
Genes (101): UBA6 SMC6 CPT1C ARHGEF11 ABCA4 MIS18BP1 EYA2 EVI5 RACGAP1 PCDHGA2 NOP58 OPA1 HIF1A NCOA2 LMAN1 ZZEF1 AP1G1 RPGRIP1L XRN1 UBR4 PCDHGA5 NEMF FASTKD2 SRPK2 DOP1A CCDC88A EDRF1 ERI3 SPECC1 JMJD7-PLA2G4B TRPM6 EP300 DDX39A PCNT DNAH8 PCDHGA6 PCDHGA3 NUP160 ASPH KIF5B CNOT1 P2RY12 ENPP3 EIF5B RIF1 PLEKHA5 ZNF609 DOCK8 PCDHGB3 SPTB NOC4L COL4A6 USP42 DCBLD2 BRAF TVP23A NBAS NPAT GUCY2C SART3 STK38L APPL1 LRBA SMC2 ARID1B KDM5B CAMSAP3 RNF43 CORO1B ATP2C1 ZFC3H1 BCOR CEP350 ZC3H12A KCNT1 KIF9 PPM1G NR2C1 SGPL1 PCDHGB4 EFNB3 C3 ZMYM6 NAPEPLD ASS1 YME1L1 DENND2A KMT2B DENND1B RPS6KB2 KATNIP JAK2 PCDHGA9 PCDHGA7 NCAN PTPRCAP PLEKHG4 ZW10 PTPN23 CP STRADA
